Paper: PMC11496035
Source: Rummagene, which extracts columns of genes from supplementary tables. Genes are given as human symbols even where the study used another organism, and not in the table's order.

Column: Supplementary_Table_1.XLSX-Table_S5-Unnamed_6
Genes (1314): CYP4V2 SNAP25 ARHGAP17 LHX8 ELOVL5 ZNF622 ANKRD33B NUDT19 PLCL2 LIN54 CDK6 NUP98 DHDDS STK4 PXDN PAPSS1 LRCH3 PALM2AKAP2 CCDC92 PTBP2 BLTP3B APBB2 AXL SH3BP4 TRIP4 PARP1 MAP2K5 CDH11 RPSA HMGXB4 RNF130 TBC1D9B UMAD1 GABBR2 CLINT1 CNNM1 NFIA TFAP2E XPR1 CRPPA TMED8 EYA3 INTS14 OCA2 DPY19L4 IGF1R SLC16A5 FNDC1 SEL1L MYH10 VRK3 CDH6 ZNF644 CLK1 CDK7 LDHC MYBPC2 ARB2A EIF3L BTBD3 FOXN3 WDR45B GSK3B RGL1 DNM1L RHOBTB3 SLC25A12 NDRG1 CCNY FAABTP TTC21B LCORL ANKRD17 BABAM2 TRABD2B VMA12 ELMOD2 CMTM7 P3H2 ZNF774 ANKRD52 SARAF RAPSN UBR3 COPS8 SUPT20H PDLIM5 TRAPPC8 NNAT KIAA1549 TAF2 TFAM SH3RF2 FARSA ADAM9 LRIG3 SDHC VRK2 PARG ENOSF1 NTN1 SLC9A8 DAAM2 PTGIS PPFIBP2 EDEM3 RBPMS SLC16A14 SGCD FBXW4 BAZ1A CILP NGLY1 ATP2A1 PSME4 EXOSC9 NDUFS1 MED13L CPLANE2 LTBP4 PSMF1 ACTN2 FBLIM1 DHX15 APIP SSH1 CACNA2D1 LAMA4 MFN2 FBXO11 ARHGAP24 LRRFIP1 FNBP4 VCAN GPATCH2L KLHL17 P3H1 MYOZ1 MAP1B FAM234A NDUFS2 ATXN10 GRB10 NCOR2 TLN2 RCAN1 ELP2 MGAT5 FRMD3 HSF2 PRKCI DDIT4L PLSCR4 GNPAT SASH1 EMP1 TUFM DCAF6 MTO1 LOXL2 LRIG2 CCDC127 ZNF318 NUMA1 COL1A2 DCP2 SPATS2L YEATS2 NSMCE2 RNGTT KIF3B IGF2BP3 MAPKAP1 JMJD1C RABGAP1L ZNF385D PAX7 SAR1B SLC3A2 CKM PTGES TCF4 SYNE3 DOK6 PREX1 HECA FERMT2 RUNX1 RBKS PSMB7 OGDH TRAF6 PIK3C3 WDR41 TRIP11 CKMT2 CLOCK MTX2 DDX11 HDDC2 PACS1 PHLDB3 PEX3 EPHB2 SNX16 ANXA3 ZDHHC14 PDZD8 NLK POP5 KLF5 TMEM41B UQCRC2 PRPF31 SF3B2 TIMM17A SLC35B2 UTRN KIAA0319L ETV6 KIF13B C17orf75 CDH2 DRAM1 ORC4 SEPTIN7 DPP4 LMNB2 CAMKK2 WDR7 MCPH1 SLA2 LIMS2 PARVA FOS UQCC1 DDX25 KCNJ3 CDON ATXN7 KDM1A GTF2IRD1 C12orf56 KAZN R3HDM1 EMSY NELFA SETX VWA8 RYR2 STT3B FAT1 FAM120A ST3GAL1 FBXW8 NALF1 ERBIN IRF2 CPNE3 FHOD1 BMPR1A MYO9A CREB3L2 ZNF639 ATL3 FOXP4 PHTF1 POU2F1 ATXN2L SEC24D PGM1 IFNAR2 RGS12 SNX13 RILPL2 HIP1 PANK1 EPHA2 PRICKLE1 TOGARAM1 COG7 TTC7B CAST PBX1 NCOA7 MAPKAPK2 CCDC89 HDAC2 RARB HACE1 CRTC1 C10orf71 ABRAXAS1 VCP CCNJ CNKSR3 FILIP1 NCKAP1 JAK1 ROR2 ZBTB6 PAN3 SEC31A BAZ2A TSC22D2 SPTLC2 COG5 PSMD5 XYLT1 DGKH CHCHD5 WWP1 NAALADL2 MEGF11 DHX36 RAB11FIP2 BCAT1 EEPD1 CCNI ULK2 SND1 TAX1BP1 PIAS1 EARS2 COPB2 TBL1XR1 PRDM5 AMZ2 KIF1B MARCHF6 CPSF2 GTPBP8 LAMA2 PTPN13 KIRREL1 ADAM12 ABCC1 CC2D2A TRUB2 CACNB1 TEAD1 MYO9B PCGF3 PARN MB NOTCH2 DYNC2H1 PSMD1 LNPK HIBCH NRIP1 TIMMDC1 CPSF3 THUMPD2 SMIM7 CDK13 SULF1 DCPS SHROOM3 FBXL3 ZHX3 TMEM260 CDYL2 EPAS1 TUT4 KLHL40 CENPQ ITGA11 XPO7 SLMAP RNF4 MYO1B RLN3 AVL9 AHCTF1 DHRS3 GLT8D2 MYL9 ABCF1 GNAS NEIL3 TMEM165 ULK4 MAD1L1 PRRC1 MIMS1 KIAA0825 DACH1 LPIN2 ECI2 TBC1D19 GARRE1 TTBK2 FBXL12 DOCK7 JCAD SEPTIN11 FBXL17 EEA1 MAN2A1 GRIK1 IPPK PER2 PHGDH PHF21A PDGFC GNA13 FAM222B EXOC2 PSEN1 ABLIM2 ZNF18 DLGAP4 CLASP1 PDS5A LRRK2 ADGRA3 ZKSCAN1 KIFC3 SHTN1 DAP ARL5B IBA57 NLN FKBP5 TMED5 ARHGAP21 GGA2 SBF2 MCMBP MYH14 ZSWIM6 ANO5 GOLIM4 GNAT2 CD47 ICE2 PDLIM7 TMEM231 CMAS KCNH7 CCDC117 TMEM128 ABHD17C SRD5A1 ADAMTS5 SLC2A10 AKR1B1 MYH11 TRPC4AP FAM193A COP1 ETS1 ZER1 NDUFA6 TYMS TTC3 IDH3B ST3GAL6 MARCHF10 ARNT2 ATF5 AKAP8L MED13 TULP3 DIS3L2 IGFBP5 RNF213 TBX15 RBM26 QSER1 IGF2BP2 EP400 DPYSL3 GMPR2 NUBP1 CRIM1 PTPN11 APP NUFIP1 ICAM3 PPM1L LIMCH1 ZNF704 UHRF1 TSPAN3 PRKAR2A CDH13 PKNOX1 ARPC1B CCAR1 YY1 EXOC8 CBX5 UBIAD1 SMYD1 KDM8 GRIK5 SPRTN CAMSAP2 ZNF202 TRIM44 TCF7L2 STAU2 CDC42BPA CAPRIN1 LRRC8B SEC24A SMAP1 MCF2L2 FGF7 GTF3C1 NEDD9 STX11 MSRB3 NETO2 ACTN3 FOXK1 CEP85 FAM177A1 PPIP5K2 FDPS ATE1 LANCL1 CDC23 DLG2 RPA2 LARS1 ICA1 MCUB FSTL1 PJA2 ACADVL MYO1D TEAD3 TMEM65 G2E3 SDC2 PPP1R3C SPSB4 DAGLA CLIC4 ZNF395 C18orf21 EPHB1 DAAM1 FOXJ3 RASSF8 TMEM220 JPH2 AHI1 CHD6 PAWR DYM CNN1 SIPA1L1 PMM2 HSD17B12 PLCD4 FGFR2 SEC63 MARK3 TLK1 BIN1 CCDC191 ZFAND3 NTN4 TSPAN18 MCM9 PCSK6 PPP2R2B GPATCH2 AKAP8 TNRC6B CENPM IL4R BNC2 C2CD5 SPTBN1 LGALS3 MANEA SNX3 MRPS24 AAK1 ILRUN BCAS3 HDIP1 SPPL2A FBN1 DCLK1 POLR1D KCTD3 LIPA PPP1R21 SLC35B3 TTC28 SETBP1 ART3 ZNF367 TMEM38A SKI RMND5A ESRRA ZNF462 TUBA1A SEPTIN9 ITGA7 RICTOR RBPJ STARD7 NOVA1 H2AC20 WDPCP OSBPL10 AP1G1 SMARCA2 ACO2 UBE2E2 C6orf89 TAGLN3 FSIP1 GPR137B TPX2 AGTRAP PDE5A CDR2L RTCA TRIM24 MAP1LC3A LZTS1 UHRF2 KALRN UTP20 AK2 IMPDH2 NUF2 MPZL1 TDP1 TXNDC11 ATG5 LTBR CMYA5 BTBD1 NINL RUFY3 UBR1 SCFD2 UBR2 SUPT3H USP3 DST RALB SORBS3 PRDM15 GSTCD PALLD KLHL20 CDA MOSMO NFKBIA C5orf15 ALG6 CDK20 TCFL5 TTL USP24 RAB33B SREBF2 GALNT11 ZNF710 DDX5 BANK1 ASAP1 PRKACB FBXO32 RAB14 SRP14 FRYL NFIC SEC22B PPP1R14A BBS4 STX6 EHBP1 XIRP2 OSER1 MRPS21 CELF2 IFNGR2 WDR74 RUNX1T1 PANK3 PTPRG AOPEP DPP8 MYO10 FER VPS53 CNOT11 TAS2R40 XPO6 MYCBP2 C2orf76 TRIM52 CLN8 ARHGAP39 ATP1A4 GAB1 ITPR1 C2CD3 MBNL2 IL27RA DOCK1 AIDA ACTN4 REEP3 BTG1 GCC2 FCHO2 MYH2 FDX1 MEF2C TRPS1 SNPH PHF10 NEB APLF NCS1 EPRS1 THAP4 JADE1 BEND3 SH3D19 UGGT2 AGL AASS YTHDC2 RABEP2 OARD1 FERMT1 ARHGAP23 HPCAL1 MYO1E EYA4 TCP11L1 RNH1 ARHGEF17 MEF2A BDH2 NRAP TAF12 VPS13D DCLRE1B ASPM ATAD2B IFT81 KIF17 TNFAIP1 AKAP6 MAPKAPK3 LYST CAMK2G GOLGA4 SGMS2 PRPF8 PLAAT3 KCTD9 KMT2C FSTL5 SMG1 PGM3 VEZT ZNF335 TMTC3 KLHL29 GPD1L NBAS ALMS1 SVEP1 ABR SLC43A3 MAP4K4 MRPL55 HTRA1 CHD9 MTFR1 ZMYM4 NPLOC4 CDK14 GGH RNF20 ARID2 TASOR FTO MYOM2 RSPH3 USP54 GVQW3 DCAF5 NUAK1 HDGFL3 UBASH3B MTURN UBR4 LRCH1 PIGN TXNIP ZNF652 NAA20 RHOJ MPC1 RNF121 RUNX2 RAB30 COL5A2 FAP HACL1 TSC22D1 PHACTR4 SEMA5A CHST15 DISC1 KIAA1614 ARPP21 GFOD1 SBK1 PLEKHM2 SLC1A3 NAV3 PRELID3A BMP1 MOV10 NDUFA9 AK5 SRGAP1 YARS1 SESN3 BICRA AGPAT4 EPB42 MYO18B AFF1 MDFIC TRIM2 HECTD2 EXT1 MAP2K4 ALCAM INPP5A SESTD1 NAGK ZSCAN2 NEK3 ACAA2 SLC39A10 GNG2 VPS35L PRRX2 PLXNA2 SLC25A15 NDUFAF5 BACE2 GMPS C1R PTBP1 SLC2A13 SLC37A3 VPS72 FARP1 TMEM87B CERS6 SCAF4 NXN CRYL1 TBC1D2 TLK2 COL11A1 CDK5RAP2 EVL STBD1 SQSTM1 RAB3GAP2 CASQ1 MBNL1 DERA TSPYL1 SETD7 RAB1A PLOD2 CD44 CEP85L TOMM6 ANKRD28 KANK4 EVC IPO8 MRPS28 SH3RF1 ATG7 SVIL SLC6A6 RHOT1 PUM2 CSNK1D SCUBE2 SYNE1 DDAH1 ASH1L SLF2 CCNYL1 PUM1 ECPAS PRPF40A RHOBTB2 CAPN3 COL6A3 NIN WDFY2 PTPRK DPH6 FAM149B1 LRRCC1 VPS39 MRRF LPP DLGAP1 GNB4 AP2A2 MRPL9 THRA STAC RFX3 GINS4 DAB2 BICC1 LOX SIK3 FAR1 UAP1 RCOR3 HYCC1 TUFT1 TNIK UGCG LARGE1 RASA1 GNG4 TIAM2 PARD3 RBM11 MPDZ CCDC125 AGAP1 CASD1 RBMS1 PACSIN3 PPP3CB SLC4A4 SAFB TRIO LUZP1 APBB3 RSU1 GORAB DOP1A EFCAB7 ANKRD40 SHISAL1 LIMA1 COL15A1 RYK IRAK4 GALNT16 PHLDA1 DDX47 SLC71A2 MARCHF3 SLC39A11 BACH1 CWC27 VEGFC CLYBL HDAC4 ERG ANKS1A CHSY1 RASGRF2 ESYT2 EOGT EXOSC7 SIN3B NCSTN ANXA5 MSRB2 ATP2C1 ARRDC4 ARHGAP20 PCNX4 DNAJB4 ARFGEF1 CTPS1 ITGB1 WAC CALD1 IL6ST KIF3A STARD3 CCN4 TRIM72 PPP1R15A OMG COPA WDR25 QDPR BCAR3 SEC23IP GAS7 CAVIN1 CUBN YES1 PCDH7 UBL7 YAF2 SLC7A11 RNF5 AHSA1 PRKAG3 FNDC3B VAC14 ZFR RBFOX2 EMB IFT80 ZC3HAV1L CEP72 LDLRAD3 UBE3D FAM13A SLC36A4 TEX2 OTUD3 FUT4 UBE2O ANKRD66 CUEDC1 RERE SLC26A7 TMTC1 DNAAF4 KIFAP3 ATN1 PLEK LIMK1 DNAAF9 RABAC1 TTC33 PPP1R12A KAT14 TSHZ1 LMO7 THSD1 STARD4 C1orf198 OBSL1 NEK1 RFX7 LIPE CLPTM1 PPP1R1B DIP2A ALPK3 OXSR1 RPF2 LAMC1 FLNB MEGF10 SNX18 PHKB RAB11A ZNFX1 PLXDC2 PHLDB1 PREP PTPN14 PTPN21 ANK1 TOX GRK4 PIGG VGLL4 PARD3B PDE4DIP SFSWAP MRPL38 KCNIP4 MCC ANTXR1 DTNBP1 HMCN1 SWAP70 COL14A1 UBE2R2 TTC4 POGLUT3 LIMD1 ZNF444 PMEPA1 OPTN QKI PRKD1 FKBP15 LENG9 GOLM2 ATOH8 SLCO3A1 CFAP126 RAB3GAP1 GBP5 ADAM19 SORBS1 CRTAP SUCLG2 ZFYVE1 MYO6 TGFB2 ADAMTSL1 ARHGAP35 MAP3K21 LMTK2 MROH2A IFT43 TYK2 CRTC3 CUTC PARVB AEN PANK2 GLI2 CCDC93 PPP1R12B RRBP1 FHOD3 NRP2 MYOF SLC44A1 PHF5A RELL1 SCN1A KLF7 NCAPG YIPF4 SFXN1 UBR5 PKNOX2 XRCC5 CEMIP IQSEC1 CARMIL1 CUX1 ATP2B4 ERCC1 ATP6V1A UQCRFS1 COBL THSD4 RELCH RBL2 PRKAB1 ERO1B DSTYK AP5M1 HSPA8 MCU TCF7L1 AMPD3 TUBGCP4 OSBPL5 SPATA7 SRGAP2 IVNS1ABP ACER3 NEK10 IPMK GIGYF2 PPP1CB KANK2 RAB12 PPFIBP1 PPP6R3 NIBAN1 METTL22 PPIL4 PCM1 SUPV3L1 TCF12 AFAP1 TBC1D5 LHPP SSBP3 OBSCN TMC2 THRB GARS1 EEF1A1 SBNO2 IPO13 PTN FBRSL1 PHLDB2 ITSN1 CD109 GSE1 SCN3A CCDC91 CHAF1B HIKESHI RAE1 FNDC3A HAPLN3 TET2 FAF1 THBS4 ALDH4A1 MRAS LRP3 AATF ARID1B AP3B1 HDGF NDUFB7 TBC1D8 PGGT1B ELL2 SP3 CCDC50 SREK1IP1 RBM6 TRDMT1 FLI1 TNS3 PSMC4 NT5C2 NARS2 NBEA RARS1 PPIC CTIF RPAP1 STK10 RBM20 RASAL2 MICALL1 MSH4 SLC38A1 ZNF34 GABARAPL2 MOCS1 KDM2A KIAA1217 SGSM2 RRAS2 NPC2 HNRNPD MAPK14 NUCB1 RAB21 TMEM245 CENPC ACAD11 FBXW7 ZDHHC20 FUBP3 ASPH SH3GLB1 CTTNBP2 AKT3 EDIL3 PMVK AMBRA1 APPBP2 TIMP2 ZFP28 P3H3 LRP12 XIRP1 ADNP2 TMCO4 SENP7 LRRC41 SLC38A4 USP46 BDP1 ALDH1L2 RAI14 MICU1 JAK2 GPR180 CACNA1A SLC35D4 IQGAP1 SLC34A1 ZNRF1 MEIS1 WWC2 EPB41L4A TPM1 VPS13C ANTXR2 SLC20A1 GPD1 IARS1 EEF1A2 KLF12 GNAQ

Column: Supplementary_Table_1.XLSX-Table_S7-Unnamed_6
Genes (249): PHTF1 EPB41L4A CAMKK2 ACTN4 NCAPG CCNYL1 CARMIL1 SLF2 LNPK PMVK TTC28 ICA1 GNAS ATF5 ARHGAP35 SGMS2 ECPAS ARHGAP20 GOLIM4 IGF2BP2 SWAP70 DLGAP1 IPO13 RBFOX2 JAK2 TRIO TCF7L1 HPCAL1 SDC2 DCAF5 SLC39A10 P3H2 MAP3K21 SLC25A12 ANTXR1 ABLIM2 SETD7 NAV3 COL6A3 WWC2 MYO10 PTN WDR41 DIP2A FHOD3 RARS1 PPP6R3 ZFP28 TRIM44 ERG SAR1B MOV10 PAWR KMT2C BTG1 ALDH1L2 AOPEP HMCN1 CDC23 RASGRF2 TSPAN3 TMEM38A IFNAR2 PLCD4 NALF1 FAR1 SHISAL1 ADAM12 MAN2A1 PRKCI RABGAP1L PSME4 RBM20 SESTD1 RAB14 THRA SMG1 SMYD1 LRRC41 NDUFS1 SBF2 SEMA5A TMEM65 ATL3 PTGES ALCAM KIAA1217 ZHX3 SCUBE2 EEF1A1 ALDH4A1 PIK3C3 MYBPC2 GSK3B MYH10 THSD4 FOXK1 MYCBP2 GIGYF2 SRP14 TRPC4AP RUNX1 QDPR HTRA1 UBE3D ABRAXAS1 BICC1 AFAP1 BMPR1A VCP CCDC50 WDPCP MARCHF10 ZFAND3 TUFM TAGLN3 EHBP1 RBM6 RPF2 RABAC1 TRUB2 SREK1IP1 TRIM72 TBC1D2 UMAD1 GTF2IRD1 SPATA7 KIAA0825 IARS1 TEAD1 ADAMTS5 MICU1 AK5 ARPP21 KIFC3 CPLANE2 ZNF367 PMM2 RAB33B TMTC1 RPSA LRCH1 G2E3 CCDC92 DHRS3 ELL2 JADE1 DCPS GTF3C1 EXT1 PRKACB VEGFC PPIL4 PRKD1 DPP4 BNC2 IPMK IDH3B CPSF3 CEP72 C6orf89 SREBF2 CDH2 SRGAP2 HECTD2 SPATS2L HDAC4 LARS1 NNAT IGFBP5 CELF2 IVNS1ABP C10orf71 TBC1D19 SLC35D4 VPS13D UQCRFS1 SORBS3 GARRE1 MEF2C EPB42 FAP KIF17 ATAD2B GPD1 CCNY KCNIP4 SH3GLB1 LMO7 FBN1 DAP FILIP1 C12orf56 EEA1 NXN DDIT4L LRRFIP1 IFNGR2 JPH2 TRIM24 SH3RF2 RBPJ PDLIM5 CEMIP NUDT19 YARS1 NOTCH2 NTN1 PALLD SLC26A7 AEN THSD1 ART3 MYOZ1 SEPTIN11 OXSR1 PLXDC2 ARHGEF17 BCAT1 TUBA1A CSNK1D OSER1 PTPN14 ANKRD66 ANXA5 PARD3 SENP7 SLC4A4 PLAAT3 PLCL2 SFSWAP GNAT2 PDE4DIP NPLOC4 TSC22D2 RSU1 PKNOX2 SVEP1 COL11A1 DLG2 NRAP OARD1 KAZN FGF7 EPHB1 PCGF3 UBL7 BAZ2A UTRN

Column: Supplementary_Table_1.XLSX-Table_S9-Unnamed_1
Genes (64): NPLOC4 PPIL4 KIFC3 CELF2 IARS1 EXT1 MEF2C TRIM24 SMG1 SLC39A10 ALCAM ARHGEF17 SREBF2 EEF1A1 GTF2IRD1 C10orf71 GSK3B KIF17 ARPP21 UMAD1 ZHX3 AFAP1 ADAMTS5 ATF5 HTRA1 EPHB1 RABGAP1L CUEDC1 ADAM12 TRIM72 EHBP1 SRGAP2 TAGLN3 CEP72 SLC25A12 ELL2 UBL7 JPH2 ZFAND3 QDPR BCAT1 CSNK1D BICC1 ABLIM2 DHRS3 MOV10 SLC26A7 G2E3 TSPAN3 HECTD2 PDE4DIP CCDC92 SBF2 SDC2 CDC23 OSER1 SMYD1 GNAS SH3RF2 FILIP1 GARRE1 UQCRFS1 ART3 ALDH4A1
